Paper: PMC3210160
Gene lists read by software from the paper's tables and supplementary files (Rummagene). Names were converted to human gene symbols, whatever the organism studied; row order is not kept.

Column: pone.0027325.pdf-2-Gene
Genes (5): HK2, PDE4D, SPMIP2, TRAPPC9, UMOD
